Gene lists read by software from the paper's tables and supplementary files (Rummagene). Names were converted to human gene symbols, whatever the organism studied; row order is not kept.

Genes (5): GAPDH, USP22, HSP90AB1, HSPA8, H2BC21
Column: 41419_2019_2141_MOESM3_ESM.docx-1-Antibody
Caption: ng/ml human epithelial growth factor, 0.1 μg/ml cholera toxin. siRNA (GE Dharmacon siGENOME; Table **S1**)  Supplementary Tables

Genes (6): HSP90AB1, USP22, KAT2A, EIF4A1, ABCE1, CYCS
Column: 41419_2019_2141_MOESM3_ESM.docx-2-Gene
Caption: ng/ml human epithelial growth factor, 0.1 μg/ml cholera toxin. siRNA (GE Dharmacon siGENOME; Table **S1**)  Supplementary Tables

Paper: PMC6892875
